Gene lists read by software from the paper's tables and supplementary files (Rummagene). Names were converted to human gene symbols, whatever the organism studied; row order is not kept.

Genes (7): CCL2, CXCL10, IL10, IL17A, IL2, IL4, IL6
Column: Table2.docx-0-Unnamed_0; Table3.docx-0-Cytokine

Paper: PMC13796338
